Source: Rummagene, which extracts columns of genes from supplementary tables. Genes are given as human symbols even where the study used another organism, and not in the table's order.

Genes (8): AREG, CCL26, EGF, IL1B, IL6, PIGF, ROS1, VEGFA
Column: MI2018-9451950.nxml--Symbol
Caption: Selected components with assigned SASP and also GVHD-related effects are summarized in **Table 1**  Summary of selected factors involved in SASP production and GVHD pathogenesisIL-6IL-8, CXCL8IL-1MCPs, CCLsCCL26MMPsColAREGVEGFKGF (FGF7)EGFPIGFNOROS

Paper: PMC5896258
